Paper: PMC12346683
Gene lists read by software from the paper's tables and supplementary files (Rummagene). Names were converted to human gene symbols, whatever the organism studied; row order is not kept.

Column: cancers-17-02486.nxml-Table_4-Gene
Genes (13): EPHA4 CDKN2D GNAS EPCAM DUSP10 MET SRC GNAQ MAFG DKK1 OSER1 FOXO1 STAT1
